Paper: PMC11564355
Gene lists read by software from the paper's tables and supplementary files (Rummagene). Names were converted to human gene symbols, whatever the organism studied; row order is not kept.

Column: 10875_2024_Article_1841.nxml--Gene
Genes (5): ADA, CASP8, DCLRE1C, PGM3, RAG1
